Paper: PMC8721478
Source: Rummagene, which extracts columns of genes from supplementary tables. Genes are given as human symbols even where the study used another organism, and not in the table's order.

Column: 12967_2021_3214_MOESM9_ESM.xlsx-Sheet1-Antibody
Caption: All antibodies related to this study are listed in Additional file **9**  Additional file 9: Table S1. The list of antibodies used in this study
Genes (13): KIT, VCAM1, CD80, ITGA2B, CD163, CD44, MRC1, CD34, CD86, TFRC, CD14, SIGLEC1, PTPRC
